Gene lists read by software from the paper's tables and supplementary files (Rummagene). Names were converted to human gene symbols, whatever the organism studied; row order is not kept.

Genes (712): ITGA3, PEA15, NCAPD2, ZC3H4, ARHGAP19, OR2J3, PPP1R11, INHBE, MEF2B, GLI1, PPAN-P2RY11, ALPK2, PLEK, ARHGEF25, CSF2, TEAD2, RNASEH2A, VANGL2, DHRS3, HLA-DOB, ANAPC1, LMAN2, HFE, DTWD2, DNAH14, CSTPP1, SMCR8, FOXA3, MICB, ZHX3, ZNF713, SGO2, HMGN4, PLEC, CLIC1, KLHL25, HLA-DPA1, TRIM27, ICAM1, POLR1H, SLC17A3, ACSF3, PXT1, ZSCAN12, RPS6KA5, GIMAP5, IRF5, IQCN, DDX59, HLA-C, MDC1, NFKBIZ, FIBP, OVOL1, LLGL1, TMEM50B, SEC62, PRM2, FLCN, TYK2, FURIN, RNASEH2C, MALT1, MIF4GD, UBE2D3, TAGAP, C2, HINT1, PHGDH, OR2I1, FIGNL1, HYCC2, PCDHGA9, NELFE, FKBPL, GAL3ST3, GOLGB1, GPR160, PFDN6, NR1H3, UBE2J1, TUB, FAM221B, DEMA1, JADE2, TNFRSF25, THBS2, MXD3, VAMP1, B3GALT4, CATSPER1, CLTC, DOK3, MYO15B, SLC35E1, ADO, SMC4, H2AC11, LSM4, C6orf15, APOM, MAPK3, ZSCAN31, CYP27B1, TDRD5, PTPN21, ATG4D, PSMG3, VPS52, CLIP1, ZSWIM8, FAM162A, ADCY3, NOTCH4, PPP3R1, CDKN2D, FNIP1, GFI1, TUBD1, MAS1L, CDK3, GGA3, HLA-DPB1, ARFGEF2, C4B, SCGN, PBX2, PRRT2, ZC3HAV1L, TTC28, TCF19, CYP20A1, PRDM1, CCR9, WDR12, ATP23, ARRDC2, HLA-DOA, PRRT1, INSL4, H2BC5, MRPL51, MPHOSPH9, PTPMT1, TM9SF2, TSPOAP1, TOP3B, ADRA1B, IQGAP1, SHMT1, CD37, SYNGAP1, FAM180B, PPP1R10, VARS2, CISD2, NLRC5, PRM3, IL7R, EGFL8, PDE4C, CARMIL1, TMEM87B, HLA-DMA, KLRB1, SLC12A5, DDR1, IFNGR2, RELA, CDSN, ICAM3, MAST3, GNG2, PPT2, S1PR1, NDUFB3, RBM17, TNP2, ROBO4, LY6G6F, FTCDNL1, SAR1B, GNL1, TRIM39-RPP21, DDX55, ZMIZ1, ABCF1, CFL1, MADD, CAVIN1, EVI5, DNAI1, PSORS1C2, AGPAT1, SART1, CFB, PSORS1C1, TRIM71, C6orf47, IL12RB1, NBEAL2, BCL9L, SRSF12, HNRNPM, DDB2, GPX6, BCLAF1, TMEM219, DPH5, JAML, NPR2, CDK4, CIITA, TAPBP, C19orf44, RSRC2, HLA-G, DOC2A, MUC22, NCAPH2, DGLUCY, MED26, TMEM8B, NKAPL, ARL17B, TRIM31, ATP6V1G2, TNF, PRR3, ZC3HAV1, SYNGR1, SLC25A19, ZFP36L2, KEAP1, HLA-DQB1, PRRC2A, SLC44A4, BTN2A1, GALC, LY6G6D, SMARCA4, FES, PHF1, PSMB8, IFNAR2, ZKSCAN3, EFCAB13, KIAA0232, ATP6V0A1, TEC, AMN, PRM1, DKKL1, TOP3A, PRAM1, MANBA, MRFAP1, PM20D2, PPM1F, HLA-DQB2, H3C4, C4orf36, IFI30, FIMP1, TRIM65, STAT5B, MARCHF9, BAG6, SULF2, MRPS7, BTNL2, CIMAP1B, CHCHD1, CYBRD1, ZKSCAN8, TSGA10IP, SRD5A1, GJB7, HLA-DQA2, OLIG3, ETV7, ITLN1, TMEM259, TAOK2, KAT8, MAP3K14, HOOK2, CTSH, LIMS2, ATG16L2, EMILIN3, BANF1, LY6G6C, ODC1, H1-4, ACLY, PITPNM2, TRIM40, RPS18, TTC34, ICAM4, OR5V1, DNAAF10, NPEPPS, GFY, MED10, IZUMO1, DTX3, HES3, DDAH2, MTFR2, GIMAP8, PACSIN3, SKIC2, SLC9B2, DDX41, SFTA2, HLA-DRB1, SIPA1, HLA-DMB, MIX23, PPP1R18, PDLIM7, SEC24C, PFKFB3, HSPA1L, ABHD16A, RHOH, BLOC1S4, SNORC, IFNGR1, LTB, GPANK1, RNF5, VARS1, RSPH3, CIAO1, NEU1, OR2B2, RASIP1, GPSM3, PVR, TSFM, LYRM7, NIF3L1, ARAP1, CXCR5, KDM3B, LST1, H2BC12, PITPNB, CUTA, MSH5, ZNF783, EHMT2, HLA-A, GAPDH, GPR65, STAT5A, PTRH2, DDC, YPEL3, CYP24A1, ZSCAN16, MRPL38, ZBTB22, HBS1L, KNTC1, RAD51B, FUS, TNFRSF1A, H4C11, TBKBP1, ZNF774, CCDC12, MIEF2, DXO, SAE1, NUBP1, KIFC1, PSMB9, MPV17L2, EIF1AD, CCT6A, CDC27, TUBB, SLC30A7, LRRC25, LAMTOR5, CAMK2G, ITPR3, DDX6, HCRT, CORO1A, HSPA1B, RANGAP1, SP140, DDX39B, UNC13D, DHX16, SLAMF1, TAB1, MRFAP1L1, ZC2HC1A, SP100, OGFOD2, ZKSCAN4, COPA, NADK, GSDMB, TPD52L2, MMEL1, CALR3, RXRB, IL3, NCR3, CSNK2B, PARP1, SLC9B1, SLC39A13, CNP, H2BC4, KIF5A, B4GALNT1, GIMAP4, ZFP57, CLEC16A, RNF43, RAB5C, TAP1, PHC3, AVIL, KASH5, IL2RA, LPIN3, NFKBIL1, UBD, MAPK1, MRPL4, IFT80, RAVER1, HLA-F, CELF1, GPAT2, ZSCAN23, LSM2, FCRL3, PLCH2, RPL5, MUS81, MAMSTR, TUSC1, STAT3, VWA7, CMC1, HES5, LRP4, IKZF1, TXNDC15, RNFT1, SLAMF7, MORF4L1, RPP21, PRELID1, NSUN2, MTRFR, ABT1, FLOT1, ITGB3, RNF185, TNPO2, OR10C1, MICA, TBX6, METTL1, CLEC2D, WDR46, MYL4, ALDH1L1, H2AC7, PLCG1, RRP12, MOG, IL10RB, NEFH, ATF6B, PIK3IP1, SAPCD1, UBXN6, RTEL1, CASQ1, GLMN, PNO1, OS9, ZNF292, PLXNC1, CCDC85B, H2BC11, MUC21, PTPN23, SLC25A47, KPNA6, LY6G5C, RBM15, ZPBP, CBLB, GPR183, UNK, SP110, KCNC4, FCRL1, KAT5, NSD1, DAXX, RREB1, GNB1, BACH2, ETV6, IFITM3, RAPSN, RING1, AHI1, CCDC62, APOL3, PRR7, SANBR, SLC39A8, H4C8, ELMO1, STMN3, ICA1L, RPS6KB1, CTSW, ZNF212, H2BC15, MGAT3, CARM1, GDPD5, TRIM15, NEK9, SEMA4D, TRMT61A, ZNF311, SGSM2, UGT3A1, SLC6A16, RMI2, AKAP13, AP5B1, IL22RA2, PDE4A, KLHL18, TMED2, GNPDA1, THEMIS, FBXW9, HLA-DRA, TMEM244, PSMC3, MERTK, DCAF8, CD3E, ABHD16B, PYCARD, P4HA2, NRM, ZBTB12, PCNX3, USP34, WHR1, GPR18, TAPBPL, MPO, RAB3A, PGBD1, RNF39, ZC3H14, H1-3, NFKB1, SKP1, CHERP, PIP4K2C, CD6, TRIM10, CD40, ZBTB38, TNRC6B, REL, PLA2G3, KCNH4, HLA-B, KCTD18, BBC3, TNFRSF14, POU5F1, ITGAM, RGL2, TNXB, EXTL2, EFEMP2, GABBR1, TUBG1, PPIL3, IL7, OR2H2, KIF9, DHX40, IFITM2, EEF1AKMT3, SCN2B, FUT2, MAP3K11, MCM9, RAB24, YPEL1, FCRL2, GPX5, HSPB9, ZBTB9, MARK3, TRIM47, SETD2, TBC1D2, WBP2, EPS15L1, HLA-DRB5, LIMK2, AGER, TRIM26, HLA-DQA1, IGSF8, TNFAIP3, ODAD4, ANTXR1, ICAM5, PSPH, NRBF2, TRAF3, ZFYVE26, GTF2H4, MALSU1, IER3, ATP1A1, FCRL4, TRIM39, MLXIP, MYO7B, CTDSP2, CSF2RB, PEX19, HLA-E, TAP2, CADM1, TNFSF14, LTA, KCTD13, TCF7, ANKRD36C, MCCD1, PRSS8, BTN1A1, TTC1, KPNB1, GRB2, EVPL, GDPD3, IRF8, CCHCR1, SOCS1, MPIG6B, COL11A2, S100P, CLEC7A, ACSL6, FOXP1, HSPA1A, C4A, CCR4, PIK3R2, CKB, LY6G5B, H3C12, MYBPC3, KRI1, DIPK1A, COX4I1, RPAP2, CFLAR, FLII, TRABD, BCL2L11, CDC37, CD86, VMP1, IRF1, CYP21A2, LCK, PTGER4, ARC, BCL10, DEXI, UBAC2, JAK1, PPA2, PREX1, FCRL5, TNFAIP8, ITPKB, MMP9, AFF1, BRD2, AIF1
Column: 42003_2023_4713_MOESM5_ESM.xlsx-Table_S2-Common_genes
Caption: to update the roster of cell-specific susceptibility genes, integrating the reported GWAS summary statistics (14,80**2**)  Supplementary Data 2

Genes (232): OLFM2, PROK1, GPR137C, ACTR10, NLRP6, CEND1, CFD, PPP1R35, PLN, BOLA1, TASOR2, CD3D, GDI2, ZNF785, KLHDC9, GLS2, INO80E, ZNF689, PDE7B, LAPTM5, CCDC51, TRIM62, TBCK, GSTCD, MORC2, C5orf24, RCCD1, DNAJB14, ESPN, CCT5, PTDSS2, WDR33, ZSWIM6, SIDT2, CRTAM, OLIG1, SACK1G, CD55, KIAA1328, RALGAPA1, ID3, SDC3, LY9, CORO2A, DOCK6, HSD17B8, SP8, GPR137, ETS1, HOXA4, CBX6, GRINA, DCDC2B, TXLNA, ZC3H8, H2AC20, BAD, TSPAN17, PERM1, POLR3A, CD69, SHISA5, TBX21, BHLHE41, CCN1, HOXA7, TSTD1, POLR1B, MAN2A2, CD84, H2AZ1, HDAC7, SKIL, RRAGD, HOXA10, NHSL3, RPS24, TRIM59, DNAJC7, CD48, TMEM234, MTF2, TMED9, FOXR1, BAK1, CHD2, TRAPPC4, HOXA9, BARD1, H2AX, TTL, PEX2, MYL3, ANKRD6, SPN, RPL11, ZGPAT, USF1, SLMAP, TRMT112, CNIH2, BLM, CYP7A1, GPR17, ZNF688, SF3A2, FRRS1, CDIPT, CHEK1, KCTD2, INTS12, PSMD9, TXNDC16, UQCC2, INO80D, FGF1, EGR1, SEC24D, UCN2, CHD6, C12orf43, LITAF, MRPL58, ATXN2L, RPRML, NOL10, H2AC19, PLEKHN1, MAZ, DHX15, RIC1, ZFP64, PSMC6, ATP6V1H, CCDC28B, NANOS2, SEZ6L2, H2AC18, AGXT2, LEF1, ASCL5, HUS1, OASL, FBH1, IFNAR1, PPP2CA, DNAI3, HOXA2, NDFIP1, N4BP3, NKIRAS2, IL17RD, ABCA6, ATP5PD, IQCC, P2RY6, PLGRKT, RNF41, FRS3, VPS37B, HSF2, RPS25, H2BC21, SLAMF6, H2AC21, RABGGTB, CYP27C1, RPS6KC1, NECTIN4, TOMM6, GALNT14, FAM167B, DGKD, DDAH1, GOSR2, RGS2, DENR, CCDC149, GRM4, CCDC88B, PRSS16, PGGHG, SUPT20H, ATPSCKMT, PFDN2, EVL, EIF3I, XBP1, CENATAC, MARCHF6, GIGYF2, RRAS2, ELOA, C2orf69, PTH2, NIT1, CNR1, PRDX5, PKIA, TWF1, GXYLT1, INHBC, SMIM1, PLEKHJ1, TAGLN, ZC3H7A, YAF2, AIMP1, ATIC, ANKRD16, CD3G, IFITM5, APOA2, ZPLD1, RSL1D1, TIFA, SLC37A4, AP2B1, KLF2, CDC37L1, CAMSAP2, PARP10, PLXNB1, FLT3LG, SEC11C, WDR25, ASPHD1, NEK7, CCDC117, ALDH8A1, SKIDA1, FAM117B
Column: 42003_2023_4713_MOESM5_ESM.xlsx-Table_S2-B_cell_unique_genes
Caption: to update the roster of cell-specific susceptibility genes, integrating the reported GWAS summary statistics (14,80**2**)  Supplementary Data 2

Genes (136): NUP85, SLC38A1, C1QTNF4, FARSA, SLC71A1, CLEC1B, DUS4L, SEMA6B, UNC119B, PTPN13, CLEC9A, COPS6, KPNA1, TIMMDC1, NANS, MYL6B, ZC3H6, GPR88, ACADS, CIRBP, NUS1, SIK3, MAB21L3, MAD2L1, SST, POPDC2, SCGB1C1, MCM7, HSD3B7, CDK11B, ZC2HC1C, H2BC13, ZNF668, ATP5F1D, INPP5D, NIPAL1, COASY, CD101, DNAJC5, HACL1, RAD23A, ZNF267, MTRR, GPNMB, ALCAM, MLH3, COG5, ZNF646, NPHP4, EPX, SOD2, TRMT13, TMEM184A, MTOR, FAM241A, MACC1, MYO9B, ZBTB46, LARP7, SKI, PUS10, PTPRC, MAST1, MRPL46, SLX1A, MLX, GLRX2, ZNF697, PRKCI, PEX13, DDX46, STX1B, LGI3, ABCG1, MLN, MRPS11, SPNS1, CEACAM3, CD28, MIDN, BOLA2B, FNBP1L, FYB1, LEPROT, HAPLN4, SULT1A3, LAT, WNT8A, KCNAB2, COX6A2, NOP2, BCAP29, DENND6B, CALR, PLIN5, DLL1, CLEC12A, OLR1, ZNF282, LEPR, PSMG1, C1orf116, OR2V1, PABPN1L, COBL, TNFRSF1B, B3GALT6, YDJC, ACYP1, SNRNP200, SLC35A1, SLC34A1, CBARP, PLA1A, PAFAH1B2, TMEM52B, PLEKHB2, HSD17B4, LRG1, MRPS28, WTAP, ZPBP2, BCL3, SNX14, PLCL2, IGF2R, CBLC, EDEM1, TOR3A, MMP23B, ROBO3, SLC26A1, CSE1L, LYRM2, ZUP1, ISCA1
Column: 42003_2023_4713_MOESM5_ESM.xlsx-Table_S2-monocyte_unique_genes
Caption: to update the roster of cell-specific susceptibility genes, integrating the reported GWAS summary statistics (14,80**2**)  Supplementary Data 2

Genes (278): IL12B, H2BC14, RAVER2, ZNF26, H2BC9, ORC3, CR1L, DHX30, STIP1, KMT5A, ERG28, BAG5, PCDHGC4, EIF4A3, TLCD3B, PEX10, ZNF512B, NHLH1, ZNF365, CRTAP, CD58, FAM221A, DNASE2, NRXN2, NUDT1, GPR108, ZNF10, PCDHGB4, SYCE3, NUPR2, CKAP5, STAC3, MTCL3, BOC, HAP1, HSD17B14, PCDHGA2, H2AC14, DIAPH1, TMPPE, SCO2, CCL16, GNG14, PCDHGA5, EGR2, C6orf163, ZNF414, CEP83, GPX4, TSBP1, SLC22A5, CHST12, TUBGCP6, NEU2, CD2BP2, H3-3B, LZTFL1, SEC24A, CHAF1A, GIMAP1-GIMAP5, TVP23A, TTLL5, FAAP20, HADH, ZNF84, MPZL3, H2BC6, RASGRF1, CFAP44, H4C5, OPN3, SAMD10, H4C1, GLB1, MARCKS, LBH, KCNJ9, DHPS, CPT1B, TLR1, CFAP184, NR3C1, BORCS8-MEF2B, GIMAP2, RNF145, PHB1, TCP1, PPP3CB, SEPTIN11, DPEP2NB, MGAT5, CSMD2, R3HDM4, TIMP3, RPL34, PCDHGA6, ACMSD, H4C7, MAPK12, H3C3, H2AC17, ZNF335, H2BC3, CASKIN2, ZNF322, H4C9, PCDHGC5, SCRIB, PCDHGA3, STK31, PRXL2B, KCTD20, IL6ST, ZNRD2, TCAP, PIGX, ZNF362, H3C1, TLR6, POLQ, BCAS1, RSPH6A, PAGR1, BZW1, ZSCAN20, FMOD, ETF1, PRKCQ, MORN1, HDAC10, TADA2B, S1PR2, TSEN54, H3C2, PGPEP1, HIRIP3, IQCJ-SCHIP1, PCDHGC3, KLF1, NME5, CALML6, BCKDK, VPS11, EFR3B, KCNN1, RFC4, GMEB2, FAM89B, TBC1D1, HEXIM2, UBLCP1, BMPR2, C5orf58, PCDHGB1, FLVCR2, OPTC, TMEM161A, ABCA7, PCDHGA4, H3C6, HORMAD1, RNF207, OR13J1, AP1M2, H4C12, ACTR2, PLEKHA4, MEIKIN, TLR10, IWS1, COX17, HEMGN, KLF3, H3C7, TMCO1, PCDHGA7, ICMT, MIEF1, CNRIP1, LRRC43, GGNBP2, SMIM7, SEPTIN1, SCAND3, H2AC8, YJU2, PCDHGB6, BET1L, ASAP3, MPST, PUF60, FUT1, NRROS, PCDHGA11, H2AC4, GDF15, SLC15A2, PIGW, BCL7A, MAF, CD80, SCHIP1, TMEM38A, PANK4, METTL16, DLL4, TNFRSF4, NXPE3, CLEC2A, MYO19, BSDC1, KREMEN1, RNF19B, LDLR, ZSCAN26, NCOA5, LCN6, PCDHGA10, SLC13A3, TIMM29, AATF, RARS2, SPICE1, ACACA, PYGM, NDST2, MYNN, LY6G6F-LY6G6D, CEP19, CASR, H2AC12, DAZL, BRD8, SPI1, PRPF6, SMARCC1, SBNO1, PRKAA1, MAP4K2, RPL22, PCDHGB3, H4C4, HCLS1, BTG2, THADA, CLEC1A, PCDHGA8, DNMT3A, CHKB, DHRS11, JARID2, BORCS8, SMIM40, B3GNT4, FTL, H2BC17, RPAP3, C3, MAPK11, S100PBP, TERT, INAVA, PCDHGB2, ACTL7A, SPATS2L, PCDHGB7, PCDHGB5, DYNLL1, THSD8, KCNK10, ANGEL2, TTC21A, CR2, NIPSNAP2, PLEKHG6, RILPL1, EIF3B, TRIP10
Column: 42003_2023_4713_MOESM5_ESM.xlsx-Table_S2-microglia_unique_genes
Caption: to update the roster of cell-specific susceptibility genes, integrating the reported GWAS summary statistics (14,80**2**)  Supplementary Data 2

Genes (281): S1PR5, IL15RA, LY9, TSFM, TMEM87B, TNFRSF6B, MIF4GD, BCL9L, KLHDC7B, CDK2AP1, GALC, TYK2, GRB2, PITPNM2, HES2, STAT3, ARHGEF25, RAB3A, KRI1, ZC3HAV1, SIPA1, MTRFR, AP5B1, VANGL2, VMP1, HBS1L, IFNGR2, HOXA7, DDX6, TMEM160, MALT1, KEAP1, TRAF3, IQCB1, PARP10, C1orf52, BACH2, SLC39A13, INO80E, PLCG1, GPR137, LMF2, PPA2, MYBPC3, NPAS1, LEF1, MAST3, IQGAP1, NLRC5, VEGFB, CASQ1, MYB, RAPSN, EMILIN3, PDE4C, NCOA1, CCDC85B, TNFRSF25, USP34, CEP85L, CSF2RB, PIK3IP1, SLAMF1, SEC24C, SLC25A19, RTEL1, PRM2, TAOK2, TNFAIP3, ZFP36L2, RAB5C, SLC30A7, TOP3B, EFCAB13, PSMC3, DPH5, PHGDH, C4orf36, ZSWIM8, CHD6, NFKB1, TNP2, CD48, ZC3HAV1L, CD37, GDPD3, OGFOD2, MAPK3, IKZF1, ADO, MRPS7, ZPLD1, TYMP, NFKBIZ, SLC9B2, SLAMF7, BCL10, ZNF774, ZC3H4, ATG4D, B4GALNT1, CLEC16A, NPEPPS, CTSH, REL, MAPK1, FCRL2, LCK, DKKL1, UBE2D3, ILDR1, ITGB3, FCRL4, TNFSF14, ZBTB38, DDAH1, GSDMB, TMEM50B, ESPN, TXK, PLXNC1, DOC2A, EVI5, TET2, TBX6, EPS15L1, IRF5, IL22RA2, IRF8, SF3B2, IL2RA, RUNX3, AHI1, FCRL3, TEAD2, NSD1, CBLB, LIMK2, EAF2, STAT5A, MUS81, TBKBP1, FOSL1, TBX21, PTGER4, PLEK, CLEC2D, ARHGAP31, TAGAP, LRP4, EHBP1L1, FCRL1, TUBD1, C11orf68, CXCR5, CCDC88B, PLA2G3, PIP4K2C, IFI30, CYP24A1, PPM1F, SART1, SLC6A16, KASH5, PLCH2, BANF1, C19orf44, MANBA, TSGA10IP, CD40, AFF1, FIBP, RSPH3, PDE4A, UBXN6, TSPAN31, RILPL2, ADCY3, MORF4L1, GAL3ST3, XTBD1, DEMA1, LPIN3, HOXA4, ELMO1, HOXA1, SP110, PVR, SP140, KLRB1, RNFT1, IFITM3, PLEC, NCAPH2, ETV7, AGAP2, FAM167B, MCM9, CIMAP1B, TCF7, RMI2, SLC35E1, MMEL1, HOXA10, RREB1, EFEMP2, CISD2, ZGPAT, IL20RA, CTSW, COPA, SPRED2, PXT1, JAK1, CD6, MXD3, ALDH8A1, ICAM3, MAP3K11, CLCN6, ZHX3, ZC2HC1A, CFL1, FCRL5, SMARCA4, BDH2, SATB1, FNBP4, SLC12A5, CALR3, CST6, MYO15B, ASF1A, TEC, CATSPER1, CYP27B1, ZNF746, TNFAIP8, OS9, JADE2, MADD, RHOH, RRAS2, DEXI, YPEL3, LMAN2, PKIA, CORO1A, TNFRSF1A, GNG2, NR1H3, ALPK2, CAMK2G, TTC34, MAP3K14, GGA3, MERTK, IL10RB, MTHFR, GFI1, IL12RB1, SLC2A4RG, IL7R, ZMIZ1, ETS1, TNFRSF14, IFITM2, CMC1, SANBR, RGS1, TM9SF2, GOLGB1, FOXP1, NDFIP1, CCR4, CRTC3, MPV17L2, ZNF48, DDB2, LIME1, MPHOSPH9
Column: 42003_2023_4713_MOESM6_ESM.xlsx-Sheet1-B_cell
Caption: cell-specific susceptibility genes, integrating the reported GWAS summary statistics (14,802 subjects with MS and 26,70**3**)  Supplementary Data 3

Genes (264): L3MBTL3, MAST3, ALPK2, NUP85, PDE4C, ARHGEF25, EFCAB13, JADE2, NFKBIZ, TMEM50B, TBC1D10B, SLC9B2, AHI1, RGS14, ADCY3, ZPBP2, UBE2D3, TUBD1, IFITM3, GALC, CASQ1, SH3GL1, CALR3, SPRED2, ZNF774, RILPL2, SLC34A1, ZC3HAV1L, TNP2, SLC39A13, JAK1, DOC2A, RAB3A, CTSW, LTBR, CTSH, NLRC5, MCM9, FIBP, GDPD3, OS9, C4orf36, ATG4D, ZC2HC1A, TMEM160, FOXP1, PLCG1, COPA, HBS1L, ZC3HAV1, TBX6, KEAP1, PVR, USP34, CCR4, UBXN6, MUS81, TYMP, ITGB3, TNIP3, CD37, RMI2, FCRL1, IL2RA, CMC1, ZFP36L2, EMILIN3, GSDMB, BANF1, SCNN1A, TAGAP, ARHGAP31, MORF4L1, SLAMF1, KIF21B, AFF1, IL22RA2, IFI30, TMEM87B, GAL3ST3, CEP85L, ETV7, FCRL3, BDH2, NCAPH2, PIK3IP1, CATSPER1, IL12RB1, CD6, FNBP4, CFL1, ELMO1, RSPH3, NPAS1, NFKB1, SLC10A6, IKZF1, TNFRSF25, SLC30A7, CISD2, PLA2G3, CSF2RB, IRF8, S1PR5, SMARCA4, MIF4GD, IL7R, CYP27B1, LRP4, TOP3B, RAPSN, GOLGB1, HES2, PPA2, CLEC16A, PXT1, PPM1F, OGFOD2, TNFAIP3, IFITM2, DPH5, MPHOSPH9, EPS15L1, SP110, RUNX3, SLAMF7, LIMK2, CCDC85B, RHOH, MTCH2, SLC35E1, MAP3K11, FCRL2, CD28, ZSWIM8, TEC, SART1, B4GALNT1, IL12A, TNFRSF1A, DEMA1, PUS10, HOXA1, NCF4, CST6, GATA3, PLCH2, MTHFR, MAPK1, VANGL2, LPIN3, CORO1A, TTC34, STAT3, MALT1, MADD, MPV17L2, CBLB, GGA3, DDB2, CAMK2G, MYO15B, MAP3K14, SLC6A16, MLX, TSFM, GRB2, TSGA10IP, PSMC3, NIPAL1, KASH5, MXD3, TAOK2, SNX32, RNFT1, ZC3H4, MAPK3, SEC24C, STAT5A, TEAD2, YPEL3, LRRC34, ADO, PTGER4, PHGDH, ZHX3, SLC12A5, KLRB1, MMEL1, TYK2, PRM2, PITPNM2, SLC25A19, RREB1, MYBPC3, GFI1, NR1H3, FCRL4, ZBTB38, TRAF3, CD40, BACH2, TBKBP1, EVI5, MRPS7, SANBR, PLEK, TXK, CLCN6, AP5B1, LCK, GNG2, IQGAP1, PLXNC1, TNFRSF6B, MANBA, BCL9L, VMP1, STAT4, PLEC, KLHDC7B, TNFSF14, C19orf44, DDX6, REL, TCF7, DEXI, BCL10, RTEL1, HSD17B4, TM9SF2, IRF5, TNFRSF14, CYP24A1, CLEC2D, FCRL5, EHBP1L1, DKKL1, C1orf52, SP140, RAB5C, LRRIQ4, IFNGR2, ICAM3, SATB1, PDE4A, IL10RB, LMAN2, ZMIZ1, CIMAP1B, NPEPPS, MYB, NCOA1, CXCR5, IDE, NSD1, PIP4K2C, EFEMP2, MTRFR, TNFAIP8, SIPA1, MERTK, PTPN13, KRI1
Column: 42003_2023_4713_MOESM6_ESM.xlsx-Sheet1-monocyte
Caption: cell-specific susceptibility genes, integrating the reported GWAS summary statistics (14,802 subjects with MS and 26,70**3**)  Supplementary Data 3

Genes (292): CD58, TBX6, MCM9, IL6ST, TUBD1, VANGL2, FCRL2, SP110, C3, LIME1, ZSWIM8, SPI1, ZNF48, YPEL3, ZHX3, CFL1, ARHGEF25, GATA3, TM9SF2, SLC30A7, PVR, EPS15L1, RAB3A, TTC34, KRI1, CLEC16A, PTGER4, PIGW, OGFOD2, TOP3B, EFCAB13, NSD1, IKZF1, MMEL1, EFEMP2, GAL3ST3, SLC25A19, IFNGR2, SBNO1, CASQ1, NCF4, MYO15B, IL15RA, ZNF365, CBLB, DEMA1, ZC3HAV1L, CASKIN2, LTBR, MAP3K14, SLAMF1, KASH5, PANK4, TMEM87B, GDPD3, SLC9B2, LBH, KEAP1, RMI2, FLVCR2, RHOH, MRPS7, TYK2, RTEL1, MXD3, GNG2, PLCG1, BACH2, IFI30, TSEN54, DKKL1, MYO19, IL12A, AP5B1, XTBD1, IL22RA2, SLAMF7, TMEM50B, MPHOSPH9, CSF2RB, DDX6, HCLS1, FCRL3, MYBPC3, CHAF1A, OS9, IL12B, FCRL5, ZMIZ1, ITGB3, BCAS1, ETV7, VMP1, RGS14, CALR3, CD40, MYNN, MAPK3, TNFRSF14, JARID2, IDE, CYP24A1, ZC3H4, MADD, C11orf68, CORO1A, CEP83, FOXP1, CXCR5, EAF2, ZNF774, LRP4, RGS1, LIMK2, ACTR2, PLA2G3, IFITM2, CMC1, TNFRSF1A, SLC12A5, SLC39A13, SLC35E1, CD80, CCR4, IRF8, FOSL1, LRRIQ4, ZC2HC1A, EMILIN3, MALT1, PLEKHG6, IQCB1, AGAP2, TSFM, TBKBP1, TNIP3, MANBA, CYP27B1, UBE2D3, CRTC3, SART1, MTCH2, SP140, DDB2, PSMC3, PPA2, MORF4L1, ASF1A, UBXN6, TBC1D10B, ALPK2, COPA, ADCY3, KCTD20, ADO, CD6, NCAPH2, CD37, RAB5C, PLCH2, ILDR1, IL2RA, ZC3HAV1, CIMAP1B, ELMO1, JADE2, B4GALNT1, PLEK, GALC, VEGFB, TSGA10IP, SLC6A16, ZFP36L2, SCO2, IL10RB, TNFRSF25, AHI1, ZBTB38, SLC10A6, CPT1B, GRB2, TAOK2, MPV17L2, GGA3, TAGAP, LRRC34, LMF2, SLC15A2, RSPH3, EIF3B, CTSH, NLRC5, TCF7, LPIN3, C19orf44, SANBR, RAVER2, CAMK2G, GGNBP2, TEAD2, CHST12, MERTK, SIPA1, PHGDH, USP34, IL12RB1, ZNF746, HBS1L, TNP2, PLEC, IRF5, GOLGB1, CATSPER1, MUS81, CISD2, NDST2, NFKB1, TNFAIP3, RAPSN, IFITM3, DHRS11, TCAP, BCL10, REL, NR1H3, TSPAN31, MIF4GD, STAT4, IL20RA, DOC2A, MAST3, CTSW, TRAF3, L3MBTL3, NFKBIZ, DEXI, RNFT1, TNFSF14, BANF1, DPH5, MAP3K11, CHKB, TEC, STAT5A, CLEC2D, GLB1, PIK3IP1, PXT1, SEC24C, GFI1, ICAM3, PITPNM2, SCNN1A, PRM2, SF3B2, PDE4C, BCL9L, LCK, JAK1, LDLR, EVI5, FIBP, SH3GL1, PPM1F, MTRFR, AP1M2, SMARCA4, TNFAIP8, LMAN2, CCDC85B, TET2, FCRL4, PLXNC1, CDK2AP1, ATG4D, C4orf36, KIF21B, STAT3, IQGAP1, PDE4A, PIP4K2C, GSDMB, SNX32, AFF1, NPEPPS, KLRB1, RREB1, IL7R, MAPK1, FCRL1, SLC2A4RG, NCOA5
Column: 42003_2023_4713_MOESM6_ESM.xlsx-Sheet1-microglia
Caption: cell-specific susceptibility genes, integrating the reported GWAS summary statistics (14,802 subjects with MS and 26,70**3**)  Supplementary Data 3

Genes (1237): MARK3, SUPT20H, ATPSCKMT, H4C3, H2BC15, TRIM26, IL7, KASH5, SLC25A38, GTF2H4, CIAO1, POM121L2, ACOXL, ZCWPW2, PIK3IP1, MALT1, NADK, BBC3, LSM4, PPAN, CFD, CKB, NIT1, NSD1, ELOA, AK3, AP1AR, PPAN-P2RY11, H3C4, SP140, FSTL4, CDK2AP1, IFNAR1, MCOLN2, ITLN1, PSMD9, H2AC20, GAL3ST3, GLMN, GPR137C, PSORS1C1, PIP4K2C, CSNK2B, IQCC, GDI2, WHR1, PDLIM7, CYP24A1, KCTD2, MMP13, PPP2CA, CLEC12B, TRAF3, NFKBIL1, MPIG6B, HES3, VMP1, TMEM8B, SP110, SFTA2, VEGFB, CHCHD1, SEC24D, SYNGR1, NDFIP1, TRIM39-RPP21, MTNR1A, NIF3L1, GPR18, TRIM39, ZNF311, RNASEH2A, IFNAR2, RNF185, GPX6, NPBWR1, MYO15B, TDRD5, PTK6, RNFT1, USF3, MANBA, ZC3H14, TUBG1, TM9SF2, PRRT1, ARMC6, NCSTN, MIX23, GPR17, ZSCAN16, IQCN, ZNF140, SANBR, BCL10, ZNF48, LMF2, UBE2J1, IRF1, MAP3K2, RILPL2, NEUROG2, SMCR8, CSF2, CCT5, NDUFB3, SHISA5, IL2RA, SLC30A7, OVOL1, GPR160, AGL, PRDX2, PEX7, IL7R, IKZF1, POLR3A, OR2B3, FOXP1, CHAC1, RCL1, SEC11C, SLC39A13, TRIM27, S1PR1, PERM1, FLT3LG, TAP2, CAMK2G, IGSF8, HOXA7, POFUT4, KAT8, IL15RA, TSFM, TBX21, FUT2, GSK3B, NECTIN4, GPX5, DDX39B, SKIL, TRIM38, ARFGEF2, KIAA0232, JAK1, CLCN6, TMED10, CYP7A1, HMBS, PTH1R, AMN, SYNGAP1, JUNB, TNPO2, C6orf136, PLEKHJ1, TMEM127, FCRL3, PRR3, HOXA6, ODAD4, H3C12, ENTPD1, DIABLO, TNFAIP3, TPD52L2, ZNF605, DHX16, H2AC21, SFT2D3, SF3A2, H2AC11, SACK1G, IFNGR2, DOCK6, ZGLP1, SOAT1, EMILIN3, H1-4, CDC37, IL3, ALDH16A1, TSPAN17, EVPL, LY6G5C, SETD2, PTH2, CCDC51, GIMAP8, PCDHGA9, TUB, ZKSCAN3, FES, MAP3K14, TAOK2, SLC25A47, MIF4GD, ZPBP, HLA-DQB2, NEK7, ATF6B, ITPRIPL1, IFNGR1, KLHL8, ICA1L, PVR, LPIN3, PRM1, NOTCH4, SLC17A7, CXCR5, C19orf44, SLC9B2, PRR14, PREX1, HLA-DPB1, KIF22, PRAM1, PAK2, CYP20A1, ABHD16A, NKAPL, TRABD, KPNA6, CELF1, BCAT2, RNF41, VARS1, SGSM2, LIMS2, PFDN2, NANOS2, ZNF771, PPA2, H2BC4, CLK1, HOXA9, MYB, PIK3R2, MAPK1, H2BC12, OR2W1, UBE2D3, CORO1A, ZC3HAV1, HLA-E, ABCA6, BARD1, KEAP1, TMEM160, LYRM7, AKAP13, KCTD13, FKBPL, SEPSECS, FBH1, TNRC6B, CKS2, TBC1D14, H4C11, PBX2, ARFRP1, JADE2, RSRC2, ARHGAP26, ARFGAP2, MYO7B, MEF2B, RPP21, LTB, HSD17B8, KAT5, DOK3, EHBP1L1, HSPB9, MCM9, TTL, PI4K2B, IFT80, APOM, TXLNA, C6orf47, ALDH1L1, RPS6KC1, DDR1, CARMIL1, MIB2, PLXNB1, MRPS7, OASL, FRRS1, RO60, KPNB1, PRRC2A, ICE1, VPS52, NKIRAS2, ETS1, MRPS18B, TEAD2, ATAT1, LCK, EGR1, ZC3HAV1L, SMC4, GIMAP6, PROSER1, HSPA1B, PLCH2, STARD10, GOSR2, GALNT14, GRM4, KANK2, TAPBPL, ZC3H7A, OR10C1, TRIM59, IRF8, C4orf36, P2RY11, FLII, TTC1, KLHDC7B, TMED9, PCNX3, ORC2, IFITM5, HYCC2, H1-2, TNFRSF6B, GNL1, COL11A2, TMEM259, FOXR1, SPC24, TMEM50B, OR5V1, TEC, SATB1, TNP2, AIF1, MRFAP1, FBRS, FBLN7, ISYNA1, KLHDC9, ITLN2, ASCL5, CD40, CD55, H2AC19, OR2B2, GJB7, UCHL5, MAZ, PITPNB, CCDC62, AGPAT1, GFY, HSPA1A, REEP2, CALR3, RALGAPA1, PSMC6, ZFP36L2, CAMSAP2, CD86, KLHL18, DDX41, NFKB1, CYP27B1, P4HA2, PPP3R1, BTN1A1, CMC1, LIMK2, NHLRC3, MDC1, C5orf24, INO80E, MALSU1, KIFC1, AGAP2, KIF14, LY6G5B, RELA, PDE4C, HFE, IQCB1, YPEL2, MIEF2, SLC38A4, HSPA1L, SSBP4, TAGAP, BAZ1B, ARL6IP4, PRDX5, YY1, S100P, EPS15L1, CD6, TXK, PNO1, ANKRD36C, CCDC149, CD244, TRIM62, ATG16L2, ZSWIM8, SIDT1, HLA-B, NPAS1, UBD, RAD51B, MUS81, RPS6KA5, PKIA, DUSP2, IL17RD, ALDH8A1, AP2B1, PRELID1, CHEK1, ATP23, SGO2, ZNF652, MRPL58, NELFE, SAE1, TTC8, HCRT, CISD2, IRF5, TUBD1, ABCF1, DNAH14, C2orf69, MVP, NPR2, HLA-F, CCDC9, TRIM15, RFTN1, EXOC6, GPR137, PRSS8, ZKSCAN8, TRIM31, DDAH2, H2AZ1, RAB24, HLA-DOA, ITGB3, AP5B1, FNIP1, HLA-DMA, LRRC58, PLXNC1, SRFBP1, TAP1, SLC9B1, H1-3, ARHGEF25, EVL, CORO2A, CTDSP2, VPS37B, NCR3, C4BPB, SLC6A16, BTNL2, STMN3, RAB5C, VOPP1, HDAC7, C11orf68, ROBO4, MAST3, RAVER1, CD84, COPA, CD3D, HBS1L, JUND, H2BC11, MRPL4, H2AC7, ZBTB9, PTGER4, ZNF713, PYDC1, GNPDA1, STAT5A, B3GALT4, TNFSF14, IFITM2, GDPD5, DDC, OLFM2, DNAI3, PFDN6, MED16, CDC27, PITPNM2, TSPOAP1, HOXA2, FIGNL1, WDR46, DMXL1, TAPBP, ZGPAT, TMED1, PROK1, CDC73, RNF5, TXNDC16, PHC3, TBKBP1, IL10RB, HLA-C, LEF1, ANTXR1, PIH1D1, CYBRD1, HLA-DMB, C12orf43, BAG6, ARHGEF17, ZFP57, TYMP, USF1, CTSW, KCTD18, SEZ6L2, FAM221B, FAM167B, P2RY6, PRM2, XBP1, ANKRD6, ZSCAN23, PPP1R11, ADCY3, SRD5A1, ICAM5, DGKQ, ADAMTSL4, PGGHG, SLAMF7, ZNF785, PTPMT1, SLC25A19, RGL2, RRP12, SLC39A8, CHERP, PTPN23, RTEL1, MPV17L2, GLI1, LPCAT1, KLF2, CEND1, SMIM1, CD69, TSGA10IP, SMIM5, YOD1, ZNF689, ADO, WDR33, CD48, NUBP1, IFFO1, FNBP4, PEA15, DIDO1, BAD, MTFR2, ABCB9, OGFOD2, ICAM3, DDX55, CCDC191, CETP, RSL1D1, CCDC12, APOA2, EIF3I, MCTP1, RREB1, NCAPD2, AZI2, CADM1, SLMAP, RBM15, DHX15, ICAM1, REL, CRTAM, NSUN2, HOXA13, PHF1, RHOH, LY6G6F, DTWD2, STARD7, CIITA, PRRT2, DNAAF10, PLCG1, MTRFR, CUTA, ARRDC2, RAPGEF6, DHRS3, CST6, RPAP2, ILDR1, DXO, ADRA1B, BHLHE41, ARHGAP9, HLA-A, PLEC, BTN3A2, METTL1, GRB2, LAPTM5, NR1I2, PARP1, IQGAP1, SLC44A4, ANAPC1, NCAPH2, SART1, DCAF8, CLEC2B, MRFAP1L1, SLC2A4RG, NHSL3, RPS6KB1, ANKRD28, SOCS1, BACH2, SIDT2, CDK4, DDX6, TOMM6, NPEPPS, VAMP1, PLN, DES, HES5, TET2, CACNA1S, FAM180B, SEMA4D, IER3, HLA-DRB5, FLOT1, GAPDH, TSPAN31, H2BC5, LRP4, ARHGAP24, RNF39, DGLUCY, TMEM219, GOLGB1, ZFP64, SEC24C, R3HDM2, PRPSAP2, MADD, FOSL1, DDAH1, NCOA2, MARCHF6, CCT6A, COX4I1, TUBB, SKIDA1, CD3E, TRIM71, SNORC, SUGP2, EFEMP2, ATP6V1G3, HLA-DQA2, OR2H2, ODC1, HSF5, VWA7, SLAMF6, LLGL1, AIMP1, XPO1, ABT1, TXNDC11, SP100, CCDC117, PSMG3, PSORS1C2, TUSC1, ZNF774, NWD1, C11orf42, CBX6, ATG4D, RGS1, SASS6, PCDHGA1, DEXI, TRIM10, SECISBP2, RSPH3, MERTK, CNP, IZUMO1, DIPK1A, TNF, H2AC18, SLC12A5, PTPN21, UNK, CCR4, HLA-DQB1, RPS18, SLC35E1, DTX3, CFL1, FAM162A, CRTC3, SPMIP7, CENATAC, FLCN, ITPR3, PSMC3, EVX1, HLA-DRA, C3orf80, HNRNPA0, PFKFB2, PFKFB3, INSL4, UCN2, AHI1, SLC39A7, WDR5B, HOXA10, BCL9L, TWF1, NLRP6, RUNX3, PLA2G3, SCN2B, H1-6, PEX2, PTRH2, H2AX, FBXW9, EAF2, MUC22, FOXI1, PPIL3, ZSCAN12, PRSS16, ZPLD1, AGER, ACSL1, ZFYVE26, MYL3, DENR, TRAPPC4, GIMAP4, HLA-G, GDPD3, MLXIP, PDE7B, TMED2, SIPA1, CLIC1, DKKL1, PSMB9, AADACL4, FAM117B, ACLY, HSF2, FUS, GIGYF2, ZNHIT6, NPPA, MAP3K11, TYK2, GSDMB, ZNF212, INHBE, EXTL2, ARAP1, HOXA3, RPRML, RPL5, SPRED2, FCRL1, UNC45A, HES2, GSPT1, SLC37A4, RGS2, NEU1, OR2J3, SAR1B, NRBP2, YAF2, PXT1, TRIM72, HDDC3, BRD2, MTHFR, EFCAB13, OLIG1, TMEM244, RNASEH2C, GALK1, ZSWIM6, MORF4L1, MMP9, SKP1, BHLHE40, KAT2A, ETV7, H4C8, ALPK2, FIBP, WDR25, FCRL4, KLRB1, PPT2, LAMTOR5, EIF3G, INHBC, RPL11, MAS1L, RGCC, ELMO1, H2AC6, TRIM40, CCDC88B, TASOR2, CFB, DGKD, CDC37L1, FTCDNL1, DOC2A, ANKRD16, KCNH4, CCNG2, LST1, PHC2, ASF1A, WDR12, TBC1D2, ATP6V1C2, LMAN2, RABGGTB, ATP1A1, PUM1, TMX1, N4BP3, OLIG3, APOL3, RRAS2, OR2I1, BCLAF1, GALE, RPA3, ZBTB22, NCOA1, CNIH2, LYPLA2, CHD6, DNAJC7, CLEC2D, FKBP10, DDB2, ITPKB, NEFH, ZC3H8, PITHD1, EHMT2, MAMSTR, CD37, RAB3A, XTBD1, MPHOSPH9, CLIP1, CCDC85B, NRBF2, ZNF783, PGBD1, TTC34, SP8, SLC44A2, FGF1, CYP2B6, UPK2, C4A, CARM1, MYC, C22orf31, POU5F1, ICAM4, NR1H3, CDSN, MARCHF9, ACTR10, ARC, SKIC2, SPN, MARCHF2, HMGN4, CLEC7A, MUCL3, LITAF, ATIC, BCL2L11, IFI30, JAML, PSPH, TCF7, UBE4A, MRPL38, RIC1, PLGRKT, MORC2, PRM3, PARP10, AFF1, ITGA3, TRMT61A, SMARCA4, LTA, RASIP1, TRIM65, MMEL1, FOXA3, IL20RA, ABHD16B, GIMAP5, TIFA, TNFRSF14, KDM3B, CDK3, EVI5, FCRL2, SEC62, HUS1, ZMIZ1, PSMB8, ATP6V1H, AVIL, C1orf52, CFLAR, HOXA11, EEF1AKMT3, FIMP1, SPEF2, NFKBIZ, TRIM47, ZNF292, ZC2HC1A, ATP6V0A1, TMEM234, DCDC2B, ZBTB38, STAT3, SRSF12, FBXW12, NRM, IKZF2, UGT3A1, RBM17, QTRT2, C6orf15, HOOK2, PRSS36, GTF2H1, CLEC16A, GNG2, SLC25A42, DNAI1, SSU72, BANF1, GSTCD, ZHX3, GGA3, SHMT1, MSH5, PTDSS2, FAM120B, ATP1A4, HLA-DPA1, UBE2O, GTF2H3, TNXB, KIF9, NOL10, ERCC3, SF3B2, KIF5A, LRRC25, RCCD1, MYL4, YPEL3, DEMA1, MPO, TBX6, VPS13D, HOXA1, VANGL2, TNFAIP8, TTC28, DDX59, OR2J1, CATSPER1, HLA-DRB1, SDC3, ZBTB12, CCDC28B, GXYLT1, HOXA5, SLAMF1, DHX40, HOXA4, BOLA1, PRDM1, DRAP1, TOP1, ARL17B, ARHGAP19, PPP1R10, TNFRSF1A, YPEL1, POLR1B, MED10, CBLB, UQCC2, TBCK, BTN2A1, TRMO, LY9, EIF1AD, UBE2B, SCAP, WBP2, ATP6V1G2, PEX19, MGAT3, PPM1F, CNR1, ASPHD1, FNDC10, PYCARD, NEK9, MOG, KIAA1328, DNAJB14, CAB39, ACSL6, PDE4A, MUC21, CDIPT, TBC1D5, LY6G6C, LSM2, CIMAP1B, CCHCR1, DAXX, USP34, EGFL8, KNTC1, FCRL5, ITGAX, RING1, EIF2B1, TMEM87B, GNB1, SRSF3, ZSCAN9, MYBPC3, PPP1R18, THEMIS, BLOC1S4, ZNF746, MARS1, PUS7L, TNFRSF25, ZKSCAN4, SAPCD1, RMI2, RPS25, GALC, IL22RA2, CTSH, AGXT2, KCNC4, PLEK, IL6, CX3CR1, PHGDH, NLRC5, ID3, ZNF688, CDKL3, SYK, GRINA, CLTC, H2BC21, CD3G, DPH5, MTF2, RNF43, RAPSN, TXNDC15, TAF1B, BDH2, B4GALNT1, GLS2, RXRB, KLHL25, CSTPP1, KCNJ13, MCCD1, GPAT2, C4BPA, POT1, MXD3, ACSF3, HLA-DQA1, IL12RB1, FRS3, INTS12, TSTD1, QPRT, CBFA2T3, MRPL51, ITGAM, TRMT112, PRR7, CCDC18, ETV6, MICA, UBXN6, SCGN, BRF1, MAN2A2, PM20D2, GPANK1, SEC61G, IFITM3, CDKN2D, ARHGAP31, TAB1, HNRNPM, KRI1, BLM, SLC17A3, TCF19, OS9, FMNL1, PPP1R35, FASTKD3, H4C2, ATP5PD, PACSIN3, POLR1H, ZSCAN31, RANGAP1, STAT5B, VARS2, CASQ1, CEP85L, INO80D, S1PR5, TMIE, FURIN, TOP3B, CELA3A, GHDC, C4B, CSF2RB, THBS2, H1-5, GFI1, GPR183, GABBR1, H1-1, UMAD1, ZC3H4, RPS24, CAVIN1, CCN1, LIME1, NBEAL2, PLEKHN1, C2, GPR65, BAK1, HPS5, CYP21A2, GPSM3, HINT1, SULF2, DCTN2, MICB, EMC8, CCR9, SNN, LY6G6D, MAPK3, HLA-DOB, TOP3A, CHD2, TMED5, ASTL, MED26, TAGLN, UNC13D, RRAGD, ATXN2L, UBAC2, ESPN, CYP27C1
Column: 42003_2023_4713_MOESM4_ESM.xlsx-Sheet1-B_cells
Caption: to update the roster of cell-specific susceptibility genes, integrating the reported GWAS summary statistics (**1**)  Supplementary Data 1

Paper: PMC10063586 (part 1 of 2)
